Paper: PMC10766984
Source: Rummagene, which extracts columns of genes from supplementary tables. Genes are given as human symbols even where the study used another organism, and not in the table's order.

Column: 41392_2023_1706_MOESM1_ESM.docx-1-Gene_names
Caption: NSCLC patients, suggesting potential tumor-promoting roles in NSCLC (Fig. 1a, b and Supplementary Fig. **S1a, b**)  Supplementary Material
Genes (72): DNAJB9, PDK3, STK11, GANAB, ANKEF1, JOSD2, SNX29, RRAS2, PSMC6, TOMM40, TRIP6, CP, ATAD3B, CCT2, EIF3B, G3BP2, RANGAP1, CNN3, NDUFS8, CLUH, YLPM1, ACOT9, CHTOP, GH2, MRPS18C, STRADA, MACROH2A1, WDR43, EMILIN2, DHRS7B, CALU, CKB, DAPK3, RPA2, MRPL2, SAR1A, CDK4, HNRNPH3, CGN, IQSEC2, PSMC3, AHCYL1, MDC1, GIPC1, PSMD2, PSMC2, STRADB, RHOA, AHCY, CSNK1D, SEC16A, STOML2, PPP2R2D, ZNF770, GTF2H2, CAB39, STK35, RAB29, DVL1, RSF1, RCN2, NUFIP2, IQGAP2, ACTR1A, PPHLN1, KHDRBS3, ZNF775, FLG2, ZNF467, AHCYL2, PHIP, AKAP8

Column: 41392_2023_1706_MOESM1_ESM.docx-2-Gene_names
Caption: NSCLC patients, suggesting potential tumor-promoting roles in NSCLC (Fig. 1a, b and Supplementary Fig. **S1a, b**)  Supplementary Material
Genes (129): EIF4A1, GRN, RAI14, MACROH2A1, GSN, CBX5, MYH14, CHERP, TCP1, OTX1, YWHAZ, BANF1, MYO1B, PARP2, RPS27A, ACTR2, TPM4, RPS7, PPP1CC, RCC1, ARPC5L, ARPC5, MYO1E, TMPO, ABLIM1, CGN, AIF1L, SPECC1L, CAPZB, ENO1, XRCC6, PNN, SPTBN1, RPS9, PSIP1, IRS4, VIM, DEK, DSP, PARP1, RPL9, PPP1R9B, RPL17, ARPC2, RPS11, RPL36AL, ARF3, MYO1C, MDC1, LIMA1, MYO1D, TPM3, CAB39, TUBA1B, ACTR3, STRADA, YLPM1, HSP90AB1, ERH, RPS13, ARPC4, RPL37A, MYL6B, AMOT, MYO6, TMOD1, CAPZA2, HSPA9, SSBP1, PPP1R12A, H2BC18, PCNA, SH3BGRL2, PLS3, VRK1, TJP1, RPS3, SRSF1, CBX3, HNRNPH2, RPS23, NEXN, RPS4X, JOSD2, RPS2, CAPZA1, EEF1A1, LRCH3, MYH9, MYO18A, TPM1, TMOD2, INCENP, IGF2BP1, ARPC1A, RCN2, PPP1R10, TPM2, MAZ, TUBB, MYL12B, MPRIP, XRCC5, RPL10, DOCK7, MYH10, RPL13, RPS20, EFHD1, TMOD3, COL3A1, CALM2, ACTN4, BIRC5, CDCA8, FLII, EFHD2, H2AC21, SPTAN1, DBN1, LRRFIP2, TUBB4B, RPL24, ARPC3, MYL6, CHD1L, STK11, PCMT1, RPS6
